Gene lists read by software from the paper's tables and supplementary files (Rummagene). Names were converted to human gene symbols, whatever the organism studied; row order is not kept.

Genes (18): NFE2L2, SLC31A1, PDHA1, CDKN2A, DBT, DLAT, ATP7B, DLST, LIAS, ATP7A, PDHB, FDX1, MTF1, DLD, GLS, LIPT1, LIPT2, GCSH
Column: 12890_2025_3631_MOESM9_ESM.docx-0-Gene

Paper: PMC11998297
